Gene lists read by software from the paper's tables and supplementary files (Rummagene). Names were converted to human gene symbols, whatever the organism studied; row order is not kept.

Genes (127): ADCY2 AGBL1 AGBL4 ANKS1B ANOS1 ATP11C ATP6V0E1 BCLAF1 BEND4 BMAL2 CACNA1E CAVIN1 CCDC117 CCDC190 CDK14 CELF5 CEPT1 CFAP206 CHD2 CLIC1 CLNS1A COQ5 CTNNA3 CYP4X1 DAB1 DDAH2 DDR2 DHRSX DIP2C DNM3 EEIG2 ELMO1 ENTPD5 ERC1 ESRRG FGF14 FLYWCH1 FRRS1 GNGT1 GPATCH8 GPRC5C HDHD2 HEATR5B HLA-DRB5 HSPA1L ILRUN ITGBL1 JAK2 KCNE2 KIF6 KRT5 LAMA4 LMNA LRP1B LY6G5C MACF1 MAGI2 MAP2K6 MED24 MPP7 MSH5 MUC22 NEGR1 NF2 NPEPPS NTNG1 PARD3 PARP11 PCBP3 PCDH9 PDE4D PDE7B PDE9A PIBF1 PIGK PIK3C2B PIP4K2A PKD1L3 PPFIBP1 PRPSAP1 PRRX1 RAF1 RASSF9 RB1 RBFOX1 RCAN1 RIMS1 RSF1 SCML1 SCML4 SDK2 SESN1 SIMC1 SIPA1L1 SKA2 SLC22A15 SLC25A40 SLC5A11 SNX9 SOCS7 SPATA6 SPHK1 SPHKAP SREK1 SSH2 STK4 SV2C TAFA4 TNK2 TRPM3 TSPAN2 TTC28 TYW1B UBE2D1 UBR3 UGGT2 UNC13C VAV3 WARS2 WNT5B WWP2 ZNF208 ZNF292 ZNF395 ZNF653 ZNF793 ZPLD1
Column: 41525_2017_14_MOESM6_ESM.xlsx-rearrangements_final-gene1
Caption: = 0.15, for a total of 446 distinct rearrangements across our cohort (Supplementary Table **5A**)  Supplementary Table 5

Genes (137): ACSBG2 ALG14 ANKRD54 ANKS1B ARFGEF2 ARRDC4 ASB11 ASTN2 ATF7IP ATP11C ATP6V0E1 ATXN7L2 BCLAF1 BEND2 BEND4 BMAL2 BTBD17 CACNA1E CADM2 CAVIN1 CDK14 CHD2 CHEK2 CLIC1 COL27A1 COMT COQ5 CPD CTNNA3 CTSE CYP4X1 DCAF4 DENND5B DHX8 DNM3 DPYD EED ENTPD5 EPHA6 ESRRG FAM171A2 FLYWCH2 FOXN3 FRRS1 GAREM1 GOSR1 GPATCH8 GPRC5C GTF2H5 HEATR5B HNF4A HSPA1L IER3IP1 IFI27L1 IL1RAPL1 ILRUN ITGBL1 JAK2 KCNE1 KCNQ5 KIAA1217 KRT5 LAMA4 LEMD1 LPAR3 LRP1 LRP1B MAGI2 MAP1LC3B MED15 MEF2A NF2 NFE2L3 NPHS2 NRXN1 PATJ PCDH9 PCGF6 PDE4D PDE7B PDE9A PFKL PHAX PIBF1 PICK1 PIGK PIK3C2B PKD1L3 PLCZ1 PPFIBP1 PPP2R2B PRPSAP1 RAF1 RASSF9 RB1 RBFOX1 RCAN1 RESF1 RIPOR3 ROBO1 RPL38 RPSA RUNX1 SDK2 SH3TC2 SIMC1 SIPA1L1 SKA2 SLC24A4 SLC30A7 SLC5A11 SLX9 SOCS7 SPECC1L SPHK1 SRBD1 SSH2 SV2C SYPL2 TBC1D4 TCF20 TDRD5 TENT5C TNK2 TTC28 TYW1B UBE2D1 VAV3 VPS26A WDR3 WWP2 XBP1 ZNF395 ZNF490 ZNF793 ZNRF3 ZPLD1
Column: 41525_2017_14_MOESM6_ESM.xlsx-rearrangements_final-gene2
Caption: = 0.15, for a total of 446 distinct rearrangements across our cohort (Supplementary Table **5A**)  Supplementary Table 5

Genes (169): ABL1 ACAN ADAMTS7 AGGF1 AKT1 ALPK2 ANAPC2 ANKAR ANKRD49 AP3S1 APC APOBR ARHGEF12 ARHGEF28 ARID1A ARID1B ARID2 ARID4B ATP6V1C2 ATRX ATXN1 BBS2 BICRA BRCA2 BRD7 CACNA1E CADM1 CAST CBL CCDC30 CCNB1 CCNT1 CDC27 CDK1 CDKN2A CDKN2B CDKN2C CHD2 CHEK2 CLOCK COBL COG6 COQ6 CSMD3 CTNNA1 CTNNB1 CTNND2 DDR1 DDR2 DLC1 DMD EGFR ERBB2 ERBB3 ESRP1 FAT1 FBXL3 FBXW10 FCER1A FGFR3 FLG2 FOXP2 FUBP1 GAB2 GAGE2D GNL3 GOLGA8R GOLGB1 HAX1 HELZ2 HSPH1 KCNA5 KDM4E KDM5C KDM6A KDM6B KLF1 KLF4 KLF7 KMT2A KMT2C LRP1B LRP2 LRRIQ3 LZTR1 MAML3 MAP3K1 MEGF8 MET MKI67 MLLT3 MTOR MYB MYBL1 MYL1 NBEA NDRG2 NEGR1 NF1 NF2 NFKBIZ NOTCH2 NRG1 NUP155 OPA1 PAF1 PAK1 PASD1 PBRM1 PCDHGC5 PEX1 PIK3C2B PLAT POLR2B POTEC PPP1R3F PRAME PRAMEF4 PRB2 PRDM2 PRDM9 PREX2 PRG4 PRKAR1A PRSS1 PTEN PTPN13 RABEP1 RAG1 RAPGEF4 RGPD3 RICTOR RIPK3 ROS1 SACS SCN9A SLCO1B3 SLTM SMARCA2 SMARCA4 SMARCB1 SMARCE1 SMO SUFU SVEP1 TAB3 TBC1D31 TERT THOC2 TKTL1 TMCC1 TMEM63A TMIGD1 TNN TP53 TPTE TRAF7 TSC1 TSC2 TUBB8 UNC13D VHL WHR1 WNK1 WNT1 XPC YAP1 ZAN ZFR
Column: 41525_2017_14_MOESM4_ESM.xlsx-validation_list-Gene_name
Caption: Next, we performed targeted sequencing (mean coverage of 185x) of **3**  Supplementary Table 3

Genes (48): AKT1 ANAPC2 ARHGEF28 ARID1A ARID2 ARID4B BRCA2 BRD7 CDKN2C CHD2 CHEK2 COBL CTNNB1 DMD EGFR FBXL3 FCER1A GAGE2D GOLGB1 HELZ2 KLF7 KMT2D MAML3 MAP3K1 MEGF8 NF1 NF2 NOTCH1 NOTCH2 PAF1 PBRM1 PIK3CA POLR2B POTEC PRB2 PRDM2 PRDM9 PTEN PTPN13 RAPGEF4 RICTOR ROS1 SCN9A SMARCA4 SMO SUFU SVEP1 TBC1D31
Column: 41525_2017_14_MOESM7_ESM.xlsx-Supplementary_Table_7-Hugo_Symbol
Caption: 11 patients in our cohort with two or more serial meningioma resections (Supplementary Table **6**)  Supplementary Table 6 and 7

Paper: PMC5506858
